Paper: PMC8021027
Gene lists read by software from the paper's tables and supplementary files (Rummagene). Names were converted to human gene symbols, whatever the organism studied; row order is not kept.

Column: oncotarget-12-674.nxml--Gene_Symbol
Caption: found to be differentially expressed in native conditions compared to standard conditions (Figure 4A, **Table 1**)  Genes significantly differentially expressed in cells cultured in native compared to standard conditions, ranked according to p-valueNDRG1PPP1R3CNEU1PARP3CA9PFKFB4BNIP3LDDIT4FXYD2TXNIPAK3L1PNCKPLOD2LIMCH1RNASET2LEAP2WDR54NDUFA4L2ANGPTL4SLC2A3LCN15LTBKRT80IGFBP1RELNEPDR1MT1GIGFBP3UBDGCMT2A
Genes (30): ANGPTL4 BNIP3L CA9 COXFA4L2 DDIT4 EPDR1 FXYD2 GC IGFBP1 IGFBP3 KRT80 LCN15 LEAP2 LIMCH1 LTB MT1G MT2A NDRG1 NEU1 PARP3 PFKFB4 PLOD2 PNCK PPP1R3C RELN RNASET2 SLC2A3 TXNIP UBD WDR54
